Paper: PMC3457001
Source: Rummagene, which extracts columns of genes from supplementary tables. Genes are given as human symbols even where the study used another organism, and not in the table's order.

Column: v1.xml-Table_1-Gene_Symbol
Genes (12): BIN1 CCT8 GDI1 HSPA5 HSPD1 IFIT3 KRT10 KRT14 KRT2 NUCB1 P4HB PDCD4

Column: v1.xml-Table_2-Gene_Symbol
Genes (27): BCL2L13 BTN3A1 BTN3A3 EIF2AK2 GBP1 IFI44 IFI44L IFIT1 IFIT2 IFIT3 IFIT5 IRF7 LAP3 LGALS3BP MUC13 OASL REC8 SERPING1 SLC15A3 TRIM21 TRIM22 TRIM25 TRIM38 TRIM5 TRIM69 UNC93B1 WARS1
